Paper: PMC7138397 (part 1 of 2)
Source: Rummagene, which extracts columns of genes from supplementary tables. Genes are given as human symbols even where the study used another organism, and not in the table's order.

Column: MOL2-14-896-s006.xlsx-Table_S1-Supplementary_Table-S1_The_816_metabolism_associated_genes_used_for_classification
Caption: of NMF analysis. After screening, a total of 816 candidate genes were identified (Table **S1**)  Table S1. The 816 metabolism associated genes used for classification. Table S2. The result of differential expression analysis. Table S3. Functional enrichment analyses of subclass specific genes. Table S4. Pathway enrichment analysis of three HCC subclasses. Table S5. 113 metabolism associated signatures. Table S6. The result of pairwise comparison. Table S7. Clinical Characteristics of patients with distinct classification in TCGA cohort. Table S8. Clinical Characteristics of patients with distinct classification in GEO cohort. Table S9. Mutation characteristics in distinct HCC classification. Table S10. Distribution of amplifications in HCC driver genes on chromosome 11q13 among three subclasses. Table S11. The 90‐gene classification signature  Click here for additional data file
Genes (816): AACS AADAC ABAT ABCA10 ABCA3 ABCA6 ABCA8 ABCA9 ABCB11 ABCB4 ABCB6 ABCB7 ABCC1 ABCC10 ABCC5 ABCC6 ABCD1 ABCE1 ABCF1 ABCF2 ABCF3 ABHD12 ABHD14B ABHD3 ABHD4 ACACA ACACB ACAD9 ACADL ACADS ACADVL ACAT1 ACBD3 ACBD4 ACER3 ACLY ACOT12 ACOT7 ACOT8 ACOT9 ACOX1 ACOX2 ACSF3 ACSL1 ACSL3 ACSL6 ACSM2A ACSM2B ACSM5 ACSS1 ACY1 ACY3 ACYP1 ACYP2 ADA ADCY10 ADCY4 ADCY6 ADH1A ADH1B ADH1C ADH4 ADH6 ADHFE1 ADI1 ADO ADSL ADSS2 AGPAT1 AGPAT5 AGPS AGXT AGXT2 AHCY AK2 AKR1C1 AKR1C3 AKR1D1 AKR7A3 ALAD ALAS1 ALDH18A1 ALDH1A3 ALDH1B1 ALDH2 ALDH4A1 ALDH5A1 ALDH6A1 ALDH7A1 ALDH8A1 ALDOA ALDOB ALG1 ALG10 ALG3 ALG6 ALG8 AMD1 AMDHD1 AMDHD2 AMY2B AOX1 APRT AQP1 AQP9 ARG2 ARSK AS3MT ASNS ASNSD1 ASRGL1 ASS1 ATIC ATP11A ATP13A1 ATP13A2 ATP1A1 ATP1B3 ATP2A2 ATP2A3 ATP2B1 ATP2B2 ATP2C1 ATP6AP1 ATP6AP2 ATP6V0A2 ATP6V0B ATP6V0C ATP6V0D1 ATP6V0E1 ATP6V1A ATP6V1C1 ATP6V1C2 ATP6V1D ATP6V1E1 ATP6V1F ATP6V1H ATP7A ATP8B2 ATP9A B3GALNT1 B3GALT6 B3GAT3 B3GNT5 B3GNT9 B4GALT2 B4GALT3 B4GALT4 B4GALT5 B4GALT6 B4GALT7 BAAT BBOX1 BCAT1 BCHE BCO2 BDH1 BDH2 BHMT BHMT2 BLVRA BPGM BPHL C1GALT1 CA12 CA5A CAD CANT1 CAT CBR4 CBS CDADC1 CDIPT CDO1 CES2 CES3 CH25H CHKA CHPF2 CHRNE CHST1 CHST12 CHST7 CLCC1 CLCN2 CLCN6 CLCN7 CLIC1 CLYBL CMAS CNGA1 CNP COASY COQ3 COX19 COX5A COX7A2 COX7A2L COX8A COXFA4L2 CPOX CPS1 CRYL1 CS CSAD CTH CTNS CTPS2 CYB561 CYB5A CYB5B CYB5D2 CYB5R3 CYB5R5 CYC1 CYCS CYP11A1 CYP17A1 CYP1A2 CYP27A1 CYP2A6 CYP2A7 CYP2B6 CYP2C8 CYP2C9 CYP2D6 CYP2S1 CYP3A4 CYP3A43 CYP3A5 CYP4A11 CYP4A22 CYP4F12 CYP4F2 CYP4F22 CYP4F3 CYP4V2 CYP7A1 CYP8B1 D2HGDH DAD1 DAGLA DAGLB DAO DBH DCK DCXR DDAH2 DDOST DECR1 DECR2 DEGS1 DGAT2 DGKD DGKZ DGUOK DHDDS DHFR DHODH DHRS1 DHRS12 DHRS13 DLAT DMGDH DOLK DPAGT1 DPM1 DPM2 DPYS DTYMK ECHDC2 ECHS1 EDEM2 EHHADH ELOVL1 ELOVL7 ENO1 ENO2 ENOPH1 ENOX2 ENTPD2 ENTPD6 ENTPD8 EPHX2 ETFDH ETNK1 EXT2 EXTL2 EXTL3 FADS1 FADS2 FADS3 FBP1 FDFT1 FDPS FDX1 FLAD1 FLVCR1 FMO2 FMO3 FMO4 FN3KRP FPGT FTCD FUCA2 G6PC1 G6PC3 G6PD GAL3ST1 GALE GALNS GALNT10 GAMT GANAB GAPDH GART GATM GBA1 GCDH GCLM GDE1 GDPD1 GET3 GFOD2 GFPT1 GGPS1 GGT1 GGT5 GGT7 GLA GLB1 GLO1 GLRX2 GLRX3 GLS GLS2 GLTP GLUD2 GLYAT GLYATL1 GMPPA GMPS GNE GNMT GNPAT GNPDA1 GNPDA2 GNS GOT1 GOT2 GPAM GPD1 GPD1L GPD2 GPLD1 GPT GPT2 GPX4 GPX7 GRHPR GSR GSS GSTA1 GSTCD GSTO1 GSTZ1 GYG1 GYS1 GYS2 HAAO HADH HADHA HAGH HAO1 HAO2 HCCS HEXB HGD HK2 HKDC1 HMBS HMGCS2 HMOX1 HNMT HPD HPRT1 HS2ST1 HS3ST2 HSD11B1 HSD17B1 HSD17B12 HSD17B13 HSD17B4 HSD17B6 HSD17B8 HSDL1 HYAL2 HYAL3 HYI IAH1 IDH1 IDH3B IDH3G IDI1 IMPA2 IMPDH1 IMPDH2 INMT INPP5F IP6K1 IP6K2 IPMK ISCA2 ITPA ITPKA ITPR3 IVD IYD KCNE3 KCNJ11 KCNJ2 KCNJ4 KCTD10 KCTD14 KCTD17 KCTD2 KCTD5 KCTD6 KCTD7 KCTD9 KDSR KMO LBR LCAT LDHA LDHD LIPT1 LPCAT1 LPCAT2 LPCAT3 LPCAT4 LPL LSS LTA4H LYPLA2 MAGT1 MAN1A1 MAN1B1 MAN1C1 MANBA MANBAL MANEA MANEAL MAT1A MAT2A MBOAT7 MCAT MCEE MDH1 ME1 ME2 MFSD11 MGAT4A MGAT5 MGST2 MLYCD MMAA MMUT MOCS3 MOGAT2 MTHFD1 MTHFD1L MTHFS MTRR MVD NAALADL1 NADSYN1 NAGA NAGK NAGPA NANP NANS NAT1 NAT10 NAT9 NDOR1 NDUFA10 NDUFA12 NDUFA6 NDUFA8 NDUFA9 NDUFAF1 NDUFAF2 NDUFB11 NDUFB2 NDUFB3 NDUFB4 NDUFB5 NDUFS2 NDUFS5 NDUFS6 NEU1 NEU4 NFS1 NIPA1 NME1 NME2 NME4 NME6 NME7 NPC1 NPC2 NQO1 NSDHL NT5C NT5DC2 NT5DC3 NUDT1 NUDT15 NUDT17 NUDT19 NUDT21 NUDT3 NUDT4 NUDT5 OAS3 OASL ODC1 OGDHL OGFOD1 ORAI1 OTC OXA1L P2RX4 PAH PAICS PAM PANK1 PANK2 PAPSS1 PCCB PCK1 PCK2 PCYT1A PDE12 PDE2A PDE7A PDE7B PDSS1 PDXK PECR PFAS PFKFB1 PFKFB2 PFKFB3 PFKFB4 PFKP PGAM1 PGAM5 PGAP1 PGD PGK1 PGLS PGM2L1 PGM3 PGM5 PGS1 PHOSPHO2 PHYHD1 PI4KA PI4KB PIGA PIGC PIGF PIGH PIGK PIGM PIGS PIGT PIGU PIGW PIGX PIGZ PIK3CB PIK3R1 PIK3R2 PIP4K2A PIP4K2B PIP4K2C PIPOX PLA2G5 PLCB1 PLCB3 PLCD3 PMM1 PMM2 PNPLA6 PNPLA7 POFUT4 POMGNT1 POMT2 PON1 PON3 PPA1 PPAT PPCDC PPCS PRDX1 PRDX4 PRDX5 PRDX6 PRG2 PRPSAP2 PSPH PTDSS1 PTDSS2 PTER PTGES2 PTGES3 PTGS1 PYCR1 PYCR2 PYGB QTGAL QTMAN RDH14 RDH16 RDH5 RFK RPE RPIA RRM1 RRM2 SARDH SAT1 SAT2 SCLY SCN9A SCNN1D SCP2 SDS SEPHS1 SFXN3 SGPP1 SGSH SHMT1 SHMT2 SLC10A1 SLC10A3 SLC12A7 SLC12A9 SLC13A5 SLC15A4 SLC16A1 SLC16A11 SLC16A2 SLC16A3 SLC17A2 SLC17A4 SLC17A5 SLC1A1 SLC1A4 SLC1A5 SLC20A2 SLC22A1 SLC22A15 SLC22A7 SLC25A14 SLC25A15 SLC25A17 SLC25A19 SLC25A22 SLC25A24 SLC25A25 SLC25A26 SLC25A3 SLC25A30 SLC25A32 SLC25A33 SLC25A39 SLC25A40 SLC25A42 SLC25A43 SLC25A5 SLC26A11 SLC26A2 SLC26A6 SLC27A2 SLC27A5 SLC28A1 SLC29A3 SLC29A4 SLC2A1 SLC2A10 SLC2A2 SLC2A4 SLC2A6 SLC30A5 SLC30A6 SLC33A1 SLC35A2 SLC35A4 SLC35B1 SLC35B2 SLC35D2 SLC35E3 SLC35F5 SLC35H1 SLC36A1 SLC36A4 SLC37A3 SLC37A4 SLC38A1 SLC38A12 SLC38A3 SLC38A4 SLC38A6 SLC39A1 SLC39A10 SLC39A13 SLC39A3 SLC39A4 SLC39A6 SLC39A7 SLC3A2 SLC41A1 SLC41A2 SLC41A3 SLC44A1 SLC46A3 SLC4A1AP SLC4A2 SLC4A7 SLC5A3 SLC61A1 SLC6A1 SLC6A13 SLC6A8 SLC75A1 SLC7A1 SLC7A11 SLC7A6 SLC7A8 SLC9A6 SLC9A7 SLC9D1 SLCO1B1 SLCO1B3 SLCO2A1 SLCO2B1 SMOX SMPD2 SMPD4 SMS SOAT1 SORD SPHK1 SPNS1 SPTLC2 SQLE SRD5A2 SRD5A3 SRM SRXN1 ST3GAL2 ST3GAL4 ST3GAL6 ST6GALNAC4 STARD3 STARD3NL STARD5 STARD7 SUCLG1 SULT1C2 SULT2A1 TALDO1 TAT TCN2 THEM4 TK1 TKT TM7SF2 TPCN1 TPI1 TPMT TREH TRPC1 TRPM8 TST TTYH3 TXNRD1 TYMS UAP1L1 UCK2 UCKL1 UEVLD UGCG UGDH UGP2 UGT1A10 UGT1A5 UGT2B10 UGT2B15 UMPS UPB1 UPP1 UQCRH UROC1 UROD UXS1 VDAC1 VDAC2 VKORC1L1 XDH XYLT2 ZACN

Column: MOL2-14-896-s006.xlsx-Table_S2-Supplementary_Table-S2_The_result_of_differential_expression_analysis
Genes (506): A1BG A4GNT AASS ABCA8 ABCB11 ABCB4 ABCG8 ACADL ACAN ACOT12 ACP4 ACRV1 ACSM1 ACSM2A ACSM2B ACSM5 ADGRF4 ADH1B ADH1C ADH4 ADH7 ADRA1A AFM AFP AGR2 AGR3 AGXT AGXT2 AKR1D1 AKR7A3 ALDH1L1 ALDH3B2 ALDOB ALOX12B ALOXE3 ANXA10 AP1M2 AP3B2 APOA5 APOC3 APOC4 APOF AQP9 AR ARG1 ARHGAP40 ARHGEF38 ARMC3 ARPP21 ART5 ASPDH ASXL3 ATP10B ATP6V0A4 AVPR1A B3GNT3 B4GALNT2 B4GALNT4 BBOX1 BCAS1 BCO2 BEX2 BHMT BICDL2 BIRC7 BMP7 BNIP5 BSND C19orf33 C1QL4 C3orf52 C6 C6orf132 C8A C9 CA5A CA9 CACNA1E CACNA1G CACNG4 CADPS CALB2 CBY2 CCL16 CD1A CD24 CD300LG CDCA7 CDH17 CDK5R2 CDO1 CDX2 CEACAM5 CEACAM6 CEACAM7 CES5A CFHR2 CFHR3 CFHR4 CFHR5 CHGB CHRNA4 CIMIP2C CKMT1A CKMT1B CLDN18 CLEC2L CNDP1 CNTN3 COL22A1 COL2A1 CPN2 CPS1 CREG2 CRYAA CTCFL CTH CTNND2 CTSE CUX2 CWH43 CXCL5 CXorf66 CYP11A1 CYP17A1 CYP19A1 CYP1A1 CYP1A2 CYP2A13 CYP2A6 CYP2A7 CYP2B6 CYP2C8 CYP2C9 CYP3A4 CYP3A43 CYP4A11 CYP4A22 CYP4F2 CYP7A1 CYP8B1 DAND5 DAO DCAF4L2 DDN DEFB132 DIRAS1 DKK1 DLK1 DLL3 DLX2 DLX4 DLX5 DLX6 DMBT1 DMBX1 DMGDH DMKN DMRT2 DNER DNMT3L DPF1 DPYS DQX1 DRD1 DRP2 DSG1 EFNA5 ENPP7 EPCAM EPHA10 EPS8L3 ESR1 ESRP1 ETV4 EVPLL F13B F9 FA2H FABP6 FAM131C FAM163A FAM3B FCAMR FCN2 FER1L6 FETUB FIBCD1 FNDC5 FOLR1 FOXJ1 FOXN1 FRAS1 FRMD5 FRMD7 FXYD2 FXYD3 G6PC1 GABRR1 GAL GAL3ST1 GAST GBP7 GCGR GCK GCNT3 GDF10 GDF2 GDNF GFRA1 GFRA3 GJA3 GJB6 GLP1R GLS2 GLYAT GLYATL1 GNG4 GNMT GOLGA6A GOLGA6B GPD1 GPLD1 GPM6A GPR119 GPR88 GREM2 GRIK4 GRIN2A GRM4 GSTA2 GUCA2A GYS2 H2AC25 H2BC26 HAO1 HAO2 HAVCR1 HEPACAM HJV HMGA2 HORMAD2 HOXB13 HOXB9 HOXC10 HOXC13 HOXC6 HOXC9 HP HPD HPDL HPR HPX HRG HS6ST2 HSD11B1 HSD17B13 HSD17B6 HSD3B1 HSD3B2 HTR1D HTR3A IBSP IDO2 IGDCC3 IGDCC4 IGF2BP1 IGF2BP2 IGFBPL1 IGFL2 IGSF23 IL17B IL1A IL20RA IL40 INAVA IYD KCNB1 KCND3 KCNF1 KCNG3 KCNH2 KCNJ4 KHDC1 KIF5A KIRREL2 KISS1R KLHDC8A KLHL38 KLK1 KNG1 KRT15 KRT19 KRTDAP LECT2 LHFPL3 LHX3 LMX1B LPA LYPD6B MAPK13 MASP2 MCCD1 MCOLN3 MEP1A MEP1B MFAP3L MFSD2A MIP MIXL1 MME MMP1 MMP10 MMP11 MMP12 MNX1 MOGAT1 MOGAT2 MPPED1 MSI1 MYBL2 MYRIP NALF2 NAT2 NKAIN1 NKAIN4 NKX3-2 NOL4 NPPB NPTX1 NR0B1 NR1I2 NR1I3 NRSN1 OCA2 OGDHL OLFM4 OPRPN OR13A1 OR2H1 OTC OVOL2 PACSIN1 PAEP PAGE4 PAPPA2 PAX9 PCK1 PCLO PCSK1N PCYT1B PDX1 PEBP4 PEG10 PFKFB1 PGC PHGR1 PIMREG PITX1 PITX2 PKP3 PLA2G4D PLA2G4F PLEKHB1 PLG PLPP2 PNCK POF1B PON1 POPDC3 POU2AF2 POU3F2 PPFIA4 PPP1R14C PPP1R1B PPP2R2C PRAME PRAMEF10 PRAMEF4 PRKCG PROM1 PRRX2 PRSS16 PRSS22 PSAPL1 PTHLH PTPRN PYCR1 RASAL1 RBP2 RCOR2 RDH16 REG1A RFX6 RGSL1 RHOV RTL4 RTP3 RXFP4 S100A2 S100P SAA1 SAA2 SAA2-SAA4 SAA4 SCGB2A1 SCN5A SCUBE1 SDS SEC14L2 SEC14L3 SEMA3E SERPINC1 SGPP2 SHD SIX2 SIX3 SLC10A1 SLC13A5 SLC1A1 SLC22A1 SLC22A2 SLC22A25 SLC22A7 SLC25A47 SLC27A5 SLC28A1 SLC29A4 SLC34A2 SLC35F3 SLC46A3 SLC6A11 SLC6A14 SLC6A19 SORCS1 SORCS3 SOX11 SP8 SPACA7 SPATA12 SPATA17 SPATA46 SPDEF SPHK1 SPIB SPINK4 SPINT1 SPP1 SPP2 SRD5A2 SSTR3 SSTR5 ST6GALNAC5 STEAP1B STRA6 SULT2A1 SYNGR3 SYT13 SYT8 SYT9 TAT TCF24 TCN1 TDO2 TDRD5 TERB2 TESC TEX15 TEX19 TFF1 TFF2 THRSP TLL2 TMC5 TMPRSS7 TNNT1 TPPP2 TRIM17 TRIM71 TRPC5 TTC36 TTR UBXN10 UGT1A3 UGT1A4 UGT2B10 UGT2B15 UGT2B17 UGT2B7 UGT3A1 UPB1 UPK3A UPP2 UROC1 USH1C VGF WIF1 WNK2 WNT7B XDH ZG16 ZIC5 ZNF488 ZNF648 ZNF695 ZPLD1

Column: MOL2-14-896-s006.xlsx-Table_S2-Unnamed_3
Genes (2024): A1BG A2ML1 A4GNT AADAC AANAT ABAT ABCA12 ABCA6 ABCB11 ABCB4 ABCB5 ABCC1 ABCC2 ABCC8 ABCG5 ABCG8 ABR ACAN ACOT11 ACOT12 ACOT6 ACOX2 ACOXL ACP3 ACP7 ACRV1 ACSM1 ACSM2A ACSM2B ACSM5 ACTBL2 ACTC1 ADAM12 ADAM22 ADAM28 ADAM29 ADAM32 ADAMDEC1 ADAMTS12 ADAMTS14 ADAMTS3 ADAP1 ADCY2 ADGRB1 ADGRB2 ADGRB3 ADGRE3 ADGRF4 ADGRG1 ADH1A ADH1B ADH1C ADH4 ADH6 ADH7 ADORA1 ADORA2B ADRA2A ADRB3 AEBP1 AFF2 AFM AGMO AGR2 AGR3 AGXT AGXT2 AHNAK2 AHSG AICDA AIRE AJAP1 AK5 AKNAD1 AKR1C4 AKR1D1 ALB ALDH1A3 ALDH1L1 ALDH1L2 ALDH3B2 ALDOB ALK ALKAL1 ALKAL2 ALOX12B ALOX5 ALOX5AP ALOXE3 ALX4 AMBP AMDHD1 AMPD1 AMPD3 AMPH AMTN AMZ1 ANG ANGPTL3 ANGPTL5 ANK1 ANK3 ANKRD18A ANKRD22 ANKRD33B ANKRD7 ANO4 ANO9 ANOS1 ANTXR1 ANXA13 ANXA3 ANXA8 ANXA8L1 AOX1 AP1M2 AP3B2 APCDD1 APCDD1L APLP1 APOA1 APOA2 APOA5 APOB APOC1 APOC2 APOC3 APOC4 APOF APOH APOM AQP10 AQP8 AQP9 AR AREG ARFGEF3 ARG1 ARHGAP28 ARHGAP40 ARHGDIG ARHGEF38 ARHGEF4 ARID3C ARL14 ARL9 ARMC3 ARMCX2 ARNT2 ARSI ARX ASB4 ASGR1 ASNS ASPDH ASPHD1 ASPNAT ASTL ATP10B ATP12A ATP13A4 ATP13A5 ATP1A3 ATP1A4 ATP2C2 ATP6V0A4 ATP6V0D2 ATP8A2 AVPR1B AZGP1 B3GALT2 B3GALT5 B3GNT3 B3GNT4 B3GNT5 B3GNT7 B4GALNT2 B4GALNT3 B4GALNT4 BAAT BACE2 BANK1 BARX2 BASP1 BCAS1 BCL11A BDH1 BDKRB1 BEGAIN BEND6 BEST3 BEX2 BHLHE41 BHMT BHMT2 BICC1 BICDL2 BIRC7 BMP7 BMPR1B BNC1 BNC2 BNIP5 BRDT BTC C10orf90 C12orf75 C19orf33 C1QL4 C1QTNF1 C1QTNF2 C1orf116 C2CD4A C2CD4C C3orf52 C4BPA C4BPB C5orf46 C6 C6orf132 C6orf141 C7orf57 C8A C8B C8orf34 C8orf48 CA12 CA14 CA5A CA9 CABCOCO1 CACNA1B CACNA1E CACNA1F CACNA1G CACNA1H CACNA2D1 CACNB1 CACNG6 CACNG8 CADM3 CADPS CALB2 CALCR CALHM1 CALHM3 CALML3 CAMK1G CAMP CAPG CAPN13 CAPN6 CAPN9 CARD11 CARMIL1 CATSPER1 CATSPERB CBLN1 CBLN2 CCDC136 CCDC160 CCDC190 CCDC33 CCDC74A CCDC74B CCDC8 CCDC80 CCDC89 CCIN CCL11 CCL15 CCL16 CCL22 CCL25 CCL26 CCL7 CCN4 CCN5 CCNA1 CCNJL CCNO CCR3 CCR8 CD164L2 CD177 CD1A CD207 CD24 CD300LG CD5L CD70 CDC20B CDCA7 CDCP1 CDH10 CDH11 CDH17 CDH20 CDH3 CDH6 CDHR4 CDHR5 CDK5R2 CDKL2 CDO1 CDR2L CDS1 CDSN CDX1 CDX2 CEACAM3 CEACAM5 CEACAM6 CEACAM7 CEBPE CECR2 CEP126 CEP55 CERCAM CES1 CES2 CES3 CES5A CFAP251 CFAP300 CFHR1 CFHR2 CFHR3 CFHR4 CFHR5 CFTR CGAS CGB7 CHAD CHD5 CHGB CHI3L2 CHIT1 CHL1 CHRDL1 CHRFAM7A CHRNA1 CHRNA3 CHRNA4 CHRNA5 CHRNA6 CHRNA7 CHST11 CHST3 CHST4 CHST6 CHST8 CIBAR2 CILP2 CIMIP2C CIMIP5 CIMIP6 CKM CKMT1A CKMT1B CLCA2 CLCNKB CLDN10 CLDN18 CLDN4 CLEC2L CLEC4D CLEC5A CLEC6A CLIC3 CLIC6 CLIP2 CLMB CMKLR2 CNFN CNGB1 CNKSR1 CNTN1 CNTNAP5 COL10A1 COL11A1 COL12A1 COL13A1 COL16A1 COL17A1 COL1A1 COL1A2 COL20A1 COL22A1 COL24A1 COL28A1 COL3A1 COL4A5 COL4A6 COL5A1 COL6A3 COL8A1 COL8A2 COL9A2 COMP COX6B2 COXFA4L3 CPA2 CPA4 CPB2 CPEB1 CPN1 CPN2 CPNE7 CPNE9 CPS1 CPXM1 CPZ CR1L CR2 CRABP2 CRACD CRB2 CREB3L1 CREG2 CRHR1 CRIPTO CRISP3 CRLF1 CRMP1 CRTAC1 CRYAA CRYAB CRYBA2 CRYGN CSDC2 CSF2 CSMD3 CST1 CST2 CST6 CTBP2 CTH CTHRC1 CTNNA2 CTNND2 CTSE CTTNBP2 CTXN1 CXCL1 CXCL14 CXCL3 CXCL5 CXCL6 CXorf66 CYBA CYP17A1 CYP19A1 CYP1A1 CYP1A2 CYP24A1 CYP26B1 CYP27A1 CYP2A13 CYP2A6 CYP2A7 CYP2B6 CYP2C8 CYP2C9 CYP2D6 CYP2E1 CYP2J2 CYP2S1 CYP3A4 CYP3A43 CYP4A11 CYP4A22 CYP4B1 CYP4F12 CYP4F2 CYP4F3 CYP7A1 CYP8B1 CYS1 DAND5 DAO DAPL1 DBN1 DCHS2 DCLK1 DCN DCXR DDC DDN DDR1 DEFB132 DEPDC1B DES DGKI DHRS2 DIO1 DIO3 DIRAS1 DIRAS2 DISP3 DKK1 DKK2 DKK4 DKKL1 DLEU7 DLG3 DLGAP1 DLL3 DLX3 DLX4 DLX5 DLX6 DMBT1 DMBX1 DMGDH DMKN DMP1 DMRT1 DMRT2 DNAAF4 DNAH2 DNAH7 DNAH9 DNAI3 DNER DNM1 DNMT3L DOK6 DPEP1 DPF1 DPP10 DPYS DPYSL4 DPYSL5 DRC11 DRD1 DRD2 DRP2 DSC3 DSCAML1 DSG1 DSG2 DUOX2 DUOXA1 DUOXA2 DUSP26 DUSP4 DZIP1 DZIP1L ECEL1 EDA EDIL3 EFEMP1 EFHC2 EFNA5 EFNB3 EFS EGF EGFL6 EGLN3 EGR2 EGR4 EHF EHHADH ELAPOR2 ELAVL3 ELAVL4 ELF4 ELOVL4 ELOVL7 EN1 EN2 ENO2 ENPP5 ENPP7 ENTHD1 EPCAM EPGN EPHA10 EPHA3 EPHA6 EPHA7 EPHB3 EPHB6 EPHX1 EPHX3 EPHX4 EPN3 EPS8L1 EPS8L3 EPYC ERBB4 ERC2 EREG ERN2 ERP27 ESRP1 ESYT3 ETNK2 EVC EVC2 EVPL EXTL1 EYA1 F10 F11 F12 F13B F2 F3 F7 F9 FA2H FABP1 FABP6 FAIM2 FAM131C FAM153A FAM163A FAM167A FAM171A2 FAM171B FAM177B FAM178B FAM181B FAM3D FAM43B FAM81A FAM81B FAM90A1 FANK1 FAP FBLIM1 FBN2 FBXL2 FBXO41 FCAR FCHO1 FCRL4 FCRL5 FER1L6 FERMT1 FETUB FFAR3 FGA FGB FGF11 FGF21 FGF7 FGF9 FGFBP1 FGFR1 FGFR2 FHDC1 FHIP1A FHOD3 FIBCD1 FIBIN FKBP10 FLNA FLNC FLRT2 FMN1 FMO3 FMO5 FMOD FNDC1 FNDC11 FNDC5 FNDC7 FOLR1 FOLR3 FOXC2 FOXD1 FOXD4L1 FOXE1 FOXF2 FOXI1 FOXJ1 FOXL1 FOXL2 FOXN1 FOXQ1 FOXS1 FPR1 FRAS1 FREM1 FREM2 FRMD5 FSCN2 FSIP1 FTCD FUT3 FUT4 FUT8 FXYD1 FXYD2 FXYD3 FZD1 FZD10 FZD2 FZD7 G6PC1 GABBR1 GABRA5 GABRB3 GABRG1 GABRP GABRR1 GAD1 GAD2 GAL GAL3ST1 GAL3ST3 GAL3ST4 GALNT12 GALNT17 GALNT3 GALNT5 GALNT7 GALNTL6 GALP GALR3 GAP43 GAPT GAS1 GAS2L2 GAS7 GAST GATA5 GBP7 GBX2 GCGR GCM1 GCNT3 GDF10 GDF6 GDPD2 GEM GFPT2 GFRA1 GFRA3 GGN GGT6 GGTLC1 GHRHR GIPR GJA3 GJB3 GJB4 GLB1L2 GLDN GLI2 GLI3 GLIS1 GLIS2 GLIS3 GLOD5 GLP1R GLP2R GLRA3 GLRB GLYAT GLYATL1 GNAT1 GNG8 GNMT GOLGA6A GOLGA6B GOLGA6D GOLGA7B GP2 GPA33 GPC2 GPC4 GPLD1 GPR141 GPR142 GPR156 GPR161 GPR25 GPR27 GPR63 GPR84 GPR87 GPRC5A GPRIN2 GPT GPX8 GRAMD1B GRAMD2A GREM1 GREM2 GRHL2 GRIA4 GRID1 GRID2IP GRIN1 GRIN2A GRIN2D GRIP1 GRIP2 GRM1 GRM3 GRM4 GRM5 GRM8 GRP GSDMA GSDMC GSTA1 GSTA2 GSTP1 GTF2A1L GUCA1A GUCA2A GUCY2C GULP1 GXYLT2 GYS2 H1-3 H2AC25 H2BC26 HACD1 HAGHL HAND2 HAO1 HAO2 HAP1 HAPLN1 HAPLN3 HAS1 HAS2 HAVCR1 HCAR1 HCN4 HDAC9 HEPACAM HEPACAM2 HES2 HES7 HGD HGFAC HHIP HHLA2 HJV HK2 HLA-DQA2 HLA-DQB2 HLF HMGA2 HMGCS2 HMSD HMX2 HMX3 HOPX HORMAD2 HOXA6 HOXB13 HOXB6 HOXB7 HOXB8 HOXB9 HOXC10 HOXC11 HOXC13 HOXC4 HOXC5 HOXC6 HOXC8 HOXC9 HOXD1 HOXD11 HP HPCAL4 HPD HPR HPX HR HRG HRH2 HRK HS3ST1 HS3ST5 HS3ST6 HS6ST2 HSD11B1 HSD17B13 HSD17B6 HSPB3 HSPB7 HSPB8 HTR1B HTR1F HTR3A HTRA3 HTRA4 HUNK HYAL4 IAPP IBSP ICA1L ICAM5 ID4 IFNE IGDCC4 IGF1R IGF2BP1 IGF2BP3 IGFBP1 IGFBP2 IGFBPL1 IGFL2 IGFL4 IGFN1 IGLL5 IGSF11 IGSF23 IGSF3 IGSF5 IGSF9B IL11 IL17B IL17RD IL17REL IL1A IL1B IL20 IL20RA IL22RA2 IL27 IL2RA IL31RA IL40 IL6 ILDR1 IMPDH1 INAVA INHA INHBC INPP5J INSL3 INSM1 IRX2 IRX6 ISL1 ISL2 ISLR ISLR2 ITGA2 ITGA3 ITGB4 ITGB6 ITGB8 ITIH1 ITIH3 ITIH5 ITLN2 ITPR3 IYD JAG1 JHY JPH1 JPH2 KCNA2 KCNA7 KCND2 KCNE4 KCNF1 KCNG1 KCNG3 KCNH2 KCNH3 KCNIP1 KCNJ16 KCNK12 KCNK15 KCNK2 KCNK3 KCNK9 KCNN4 KCNQ3 KCNQ5 KCNS1 KCNS2 KCNU1 KCTD19 KCTD8 KHDC1 KHDC1L KHDRBS2 KHK KIF26B KIF3C KIF5A KIRREL1 KIRREL2 KISS1R KLC3 KLF14 KLF15 KLF17 KLF5 KLHDC8A KLHL30 KLHL35 KLHL38 KLK1 KLK10 KLK11 KLK13 KLK6 KNDC1 KNG1 KREMEN2 KRT13 KRT14 KRT15 KRT16 KRT17 KRT19 KRT20 KRT36 KRT4 KRT40 KRT5 KRT6A KRT6B KRT7 KRT79 KRT80 KRT81 KRT83 KRTAP1-1 KRTAP4-1 KRTAP5-6 KSR2 KY L1CAM L1TD1 LAMA1 LAMB1 LAMC2 LANCL3 LARP6 LCN1 LCNL1 LDAF1 LEAP2 LECT2 LEFTY1 LEFTY2 LEMD1 LEP LETM2 LGALS12 LGALS9B LGSN LHB LHFPL3 LHFPL5 LHX3 LHX8 LIF LIMCH1 LINGO2 LINGO3 LIPC LIPH LIPM LMO1 LMTK3 LMX1B LONRF2 LOXL1 LPA LPAR1 LPAR2 LPAR3 LPO LRFN4 LRP8 LRRC15 LRRC26 LRRC36 LRRC3C LRRC49 LRRC4C LRRC7 LRRD1 LRRIQ1 LRRN1 LRRN4CL LSAMP LUM LXN LY6D LY6G6C LY6H LYPD6 LYPD6B MAB21L1 MACC1 MACIR MAEL MAGEL2 MAP1A MAP9 MAPK10 MAPK13 MAPK15 MARK1 MARVELD1 MASP2 MAT1A MATN3 MBL2 MBOAT2 MBOAT4 MCF2L2 MCOLN3 MCTP2 MCUB MDFI MEIS3 MELTF MEOX1 MFAP2 MFAP4 MFAP5 MFSD6L MGAM MGAT3 MGAT5B MGP MINAR1 MITF MLF1 MLIP MLLT3 MLXIPL MMP1 MMP10 MMP11 MMP12 MMP13 MMP14 MMP16 MMP2 MMP28 MMP3 MMP7 MMP8 MMP9 MN1 MNX1 MOGAT2 MORN3 MORN5 MOXD1 MPP2 MPPED1 MRC2 MRGPRX3 MSC MSLN MST1 MST1R MSX2 MTHFD2 MTTP MUC1 MUC12 MUC13 MUC16 MUC5B MUC6 MUCL3 MUSK MXRA5 MYADML2 MYBPC2 MYEF2 MYEOV MYH13 MYH15 MYH7 MYLK2 MYO3A MYOF MYOZ1 MYRIP MZB1 N4BP3 NACAD NAGS NALCN NALF1 NALF2 NANOS3 NAP1L3 NAT8 NBL1 NBPF4 NCAM1 NCCRP1 NCEH1 NCK2 NCS1 NDP NEBL NECAB2 NECTIN4 NEFL NEFM NEGR1 NETO1 NEXMIF NHLH2 NHS NIBAN2 NICOL1 NIPAL4 NKAIN1 NKAIN4 NKD2 NKPD1 NKX2-8 NKX3-2 NLGN1 NLRP12 NLRP2 NLRP7 NME5 NMNAT2 NMU NOG NOTUM NOVA1 NPAS3 NPFFR1 NPHS1 NPHS2 NPPB NPTX1 NPTX2 NPTXR NPY5R NR0B1 NR1I2 NR1I3 NRCAM NRG3 NRIP3 NRSN1 NRSN2 NSUN7 NTF4 NTM NTNG1 NTNG2 NTRK1 NTRK2 NTS NUDT11 NXNL2 NXPH2 NXPH4 OBP2A OBSCN OCA2 ODAD2 ODAPH OLAH OLFM1 OLFM4 OLIG1 OLR1 OOEP OPRPN OR10Q1 OR13A1 OR2H2 ORM2 OSBPL10 OSGIN1 OSM OSMR OTC OTP OTX1 OVOL2 OXTR PADI2 PADI3 PAEP PAGE4 PAH PAK3 PAK5 PAPLN PAPPA PAPPA2 PAQR5 PAX2 PAX3 PAX9 PBX4 PCBP3 PCDH10 PCDH7 PCDHA10 PCDHB10 PCDHB11 PCDHB2 PCDHB6 PCDHB7 PCDHB8 PCDHB9 PCK1 PCK2 PCLO PCNX2 PCSK1N PCYT1B PDE1A PDE1C PDE3A PDGFRA PDLIM4 PDP1 PDPN PDX1 PDZRN3 PELI2 PF4 PF4V1 PFKFB1 PFKFB3 PFKP PFN2 PFN3 PGBDF PGC PGLYRP2 PGLYRP3 PGLYRP4 PGR PHEX PHLDB1 PI3 PIMREG PIP PIPOX PITPNM3 PITX1 PITX2 PITX3 PIWIL1 PIWIL4 PKHD1 PKIA PKLR PKNOX2 PKP1 PKP3 PLA2G10 PLA2G12B PLA2G4A PLA2G4D PLA2G4E PLA2G4F PLA2R1 PLAAT1 PLAAT5 PLAC1 PLAUR PLBD1 PLCD3 PLCH1 PLCXD3 PLD4 PLD5 PLEKHB1 PLEKHG4 PLEKHG4B PLEKHH2 PLG PLP2 PLPP2 PLPP4 PLPPR3 PLSCR2 PLXDC2 PLXNA4 PLXNB3 PMAIP1 PMEPA1 PMP22 PNCK PNMA2 PNMA6A PNMA8A PNPLA1 PODN PODNL1 PODXL2 POF1B POM121L2 PON1 POPDC3 POSTN POU2AF2 PPFIA4 PPP1R14C PPP1R14D PPP1R1B PPP2R2C PRAME PRAMEF10 PRAP1 PRB3 PRDM16 PRELID3A PRICKLE1 PRIMA1 PRKAR2B PRKCG PRKG2 PROC PRODH2 PROM1 PROM2 PROZ PRPH PRR15 PRR16 PRRX1 PRRX2 PRSS1 PRSS12 PRSS16 PRSS21 PRSS22 PRSS33 PRSS35 PRSS8 PRTN3 PSAPL1 PSCA PSORS1C1 PSORS1C2 PTCHD1 PTGDS PTGES PTGFR PTGIS PTGS1 PTGS2 PTHLH PTK7 PTPN13 PTPRN PTPRR PTPRS PTPRZ1 PTX3 PURG PVALB PWWP3B PYCR1 PYDC1 PYGO1 QRFP QSOX1 RAB19 RAB25 RAB27B RAB31 RAB34 RAB36 RAB38 RAB9B RADIL RAET1E RAET1L RAP1GAP2 RASAL1 RASEF RASGEF1A RASGEF1C RASL11B RASSF10 RASSF6 RASSF9 RBM11 RBP4 RBP5 RCOR2 RCVRN RDH16 REG1A REN RETN RFLNA RFX4 RGN RGS1 RGS17 RGS2 RGS20 RGS22 RGS4 RGS7 RGSL1 RHBDL2 RHBG RHEX RHOV RIBC2 RIMBP2 RIMBP3 RIMBP3C RIMKLA RIMS4 RIPPLY1 RLN2 RNASE2 RNASE3 RNF150 RNF182 RNF212 RNF223 ROR1 ROR2 RORB RPRM RPS6KA6 RRAD RSPH1 RSPO3 RTL3 RTL4 RTP3 RUNDC3A RUNX2 RXFP4 RYR2 S100A11 S100A14 S100A2 S100A3 S100A5 S100A6 S100A7 S100B S100P S100Z SAA4 SACK1B SACK1E SACK1F SAGE1 SAMD12 SAMD15 SARDH SBSN SCARA5 SCD5 SCEL SCG2 SCGB2A1 SCIN SCN2B SCN3B SCN5A SCRG1 SCRN1 SCTR SDK2 SDR16C5 SEC14L2 SEC14L3 SEC14L6 SEL1L3 SELENOM SEMA3A SEMA3C SEMA3E SEMA6A SEMG1 SERPINA10 SERPINA11 SERPINA4 SERPINA7 SERPINB2 SERPINB3 SERPINB4 SERPINB5 SERPINB7 SERPINC1 SERPIND1 SERPINE2 SERPINF2 SEZ6L SEZ6L2 SFRP1 SFRP2 SFRP4 SFRP5 SFTA2 SFTPA2 SGCG SGPP2 SH2D3A SH2D5 SH2D7 SHANK1 SHBG SHD SHISA2 SHISA8 SHISAL1 SHISAL2A SHOX2 SIAH3 SIGLEC10 SIRPD SIX2 SIX3 SLC10A1 SLC11A1 SLC12A1 SLC13A1 SLC13A5 SLC16A3 SLC16A9 SLC17A1 SLC17A2 SLC18A1 SLC1A2 SLC1A5 SLC22A1 SLC22A10 SLC22A11 SLC22A12 SLC22A15 SLC22A24 SLC22A25 SLC22A7 SLC22A9 SLC24A2 SLC24A3 SLC25A24 SLC25A47 SLC26A9 SLC27A2 SLC27A5 SLC28A1 SLC28A3 SLC2A1 SLC2A2 SLC30A10 SLC30A8 SLC34A1 SLC34A2 SLC35F1 SLC35F2 SLC35F3 SLC38A1 SLC38A3 SLC38A4 SLC39A2 SLC39A5 SLC44A4 SLC47A1 SLC4A11 SLC4A3 SLC5A1 SLC5A5 SLC6A1 SLC6A12 SLC6A13 SLC6A14 SLC6A15 SLC6A17 SLC6A19 SLC6A20 SLC6A3 SLC6A6 SLC6A8 SLC7A1 SLC7A11 SLC7A4 SLC7A7 SLC8A2 SLC9A2 SLCO1A2 SLCO1B1 SLCO4A1 SLCO5A1 SLFN13 SLIT2 SLITRK1 SLITRK2 SLITRK4 SLITRK5 SLN SMARCD3 SMIM43 SMPDL3B SMTNL2 SNAP25 SNAP91 SNCA SNCB SNTG1 SNX32 SOD3 SOFU1 SORCS1 SORD SOX11 SOX21 SOX30 SOX4 SOX8 SP8 SPACA1 SPACA4 SPAG17 SPATA12 SPATA17 SPATA21 SPATA4 SPDEF SPDYC SPECC1 SPEF1 SPEG SPHK1 SPIB SPINK13 SPINK2 SPINK4 SPINT1 SPINT2 SPIRE1 SPMIP5 SPOCD1 SPOCK1 SPON1 SPP1 SPP2 SPRED3 SPRR3 SPSB4 SRARP SRD5A2 SRRM3 SRRM4 SSC5D SSPN SSTR3 SSTR5 ST18 ST6GAL2 ST6GALNAC1 ST6GALNAC5 ST8SIA2 STAC2 STEAP1B STK32A STK33 STK39 STMN2 STRA6 STYK1 SULF1 SULT1C2 SULT1E1 SULT2A1 SULT2B1 SUN3 SUSD4 SUSD5 SVOP SYNDIG1 SYNDIG1L SYNGR3 SYNPO2L SYT13 SYT16 SYT3 SYT5 SYT6 SYT8 TACSTD2 TAF4B TAFA3 TAFA5 TANC2 TAT TBX1 TBX10 TBX18 TBX20 TBX5 TC2N TCN1 TDRD1 TDRD5 TDRD9 TECTB TEKT2 TENT5B TERB2 TESC TEX15 TF TFAP2A TFAP2C TFCP2L1 TFF1 TFF2 TFR2 TGFA TGFB2 TGM5 THBS2 THRSP TIMP1 TIMP2 TKTL2 TLL2 TLR10 TLX1 TM4SF5 TM6SF2 TMC4 TMC5 TMC6 TMCC2 TMED3 TMEM108 TMEM119 TMEM125 TMEM130 TMEM132A TMEM132E TMEM156 TMEM158 TMEM163 TMEM179 TMEM190 TMEM200A TMEM200C TMEM35A TMEM51 TMEM59L TMEM61 TMEM72 TMEM82 TMPRSS13 TMPRSS3 TMPRSS4 TMPRSS6 TMPRSS7 TMSB15A TMSB15B TMTC2 TNC TNFAIP6 TNFRSF11A TNFRSF13C TNFRSF21 TNFSF15 TNFSF9 TNIK TNIP3 TNNI3 TNNT1 TNNT2 TNS4 TOX TPBG TPPP2 TPSG1 TPTE2 TRAM1L1 TREM1 TREML1 TRH TRHDE TRIM17 TRIM46 TRIM55 TRIM61 TRIM72 TRMT9B TRNP1 TRPA1 TRPC3 TRPC7 TRPV5 TRPV6 TSPAN15 TSPAN16 TSPAN19 TSPAN2 TTC36 TTC39A TTC9B TTLL6 TTLL9 TTPA TTR TTYH1 TUB TUBAL3 TUBB3 TULP1 TUSC3 TWIST1 TWIST2 TXNDC2 TYRO3 TYRP1 UAP1L1 UBASH3B UBE2U UCHL1 UGT1A1 UGT1A3 UGT1A4 UGT1A9 UGT2B10 UGT2B15 UGT2B4 UGT2B7 UGT3A1 ULBP1 ULBP2 ULBP3 UMODL1 UNC13A UNC13C UNC5A UNC5B UNC93A UPB1 UPK1B UPP2 UROC1 USH1C USH1G VANGL2 VAX2 VCAN VEPH1 VGF VGLL1 VGLL3 VIT VLDLR VSIG1 VSIG8 VSNL1 VSTM1 VSTM5 VTCN1 VWA2 VWDE WDR49 WFDC10B WFDC2 WIF1 WIPF3 WNK2 WNT10A WNT10B WNT2 WNT4 WNT7A WNT7B WNT9A WT1 XIRP1 XKR5 XKR6 XPNPEP2 XYLT1 ZBED2 ZBTB8B ZC3HAV1L ZCCHC12 ZDBF2 ZDHHC13 ZFP57 ZG16 ZG16B ZIC5 ZMAT4 ZNF114 ZNF157 ZNF215 ZNF239 ZNF280B ZNF365 ZNF391 ZNF469 ZNF486 ZNF488 ZNF648 ZNF695 ZNF711 ZNF804A ZNF827 ZNF860 ZNF90 ZP1 ZPLD1 ZSCAN23 ZSCAN4

Column: MOL2-14-896-s006.xlsx-Table_S2-Unnamed_6
Genes (277): ACADL ACKR5 ACP4 ACTC1 ADH1C ADRA1A AFP ALDH1A3 ANGPTL7 ANO3 ANXA3 ANXA8 ANXA8L1 AQP4 ARPP21 ARSF ARSJ ASCL1 ASXL3 AVPR1A B3GALT5 BBOX1 BCO2 BEND6 BHLHE22 BMP5 BMPER BMPR1B BSND C14orf180 C6orf141 C7 C9 CACNA2D1 CACNG4 CCBE1 CCL11 CCN5 CDH19 CFTR CHRDL1 CHRM2 CHRNA4 CHST9 CLEC2L CLSTN2 CNTN1 CNTN3 COL10A1 COL11A1 COL2A1 COL6A5 COL8A1 COLEC10 COMP CPLX2 CPZ CRACD CRTAC1 CWH43 CXCL1 CXCL14 CXCL17 CXCL6 CXorf66 CYP11A1 CYP1A2 CYP2A6 CYP2A7 CYP2C8 CYP3A4 CYP8B1 CYS1 DCN DEFB132 DHH DIO2 DIRAS3 DKK1 DKK2 DKK4 DLK1 DLX2 DLX6 DPT DQX1 DUSP9 EDN2 EFEMP1 ELANE EPHA3 ERBB4 ESR1 EVPLL EXPH5 FAM163B FAM180A FAM3B FAM43B FBLN2 FCAMR FER1L6 FGF7 FIBIN FNDC1 FNDC5 FREM2 GABRP GALNT17 GALNT9 GAS1 GASK1A GCK GDF2 GDF6 GDNF GJB4 GJB6 GLI2 GNAO1 GNG4 GPC3 GPM6A GPR119 GPRC5A GRIA3 GRM8 HAND2 HAO2 HHIP HMGCLL1 HORMAD2 HSD11B1 HSD17B13 HSD3B1 HTR1D HTR2A IDO2 IGDCC3 IGF2BP1 IL33R IL6 ISLR ISLR2 ITGB8 ITGBL1 KCNB1 KCND2 KCND3 KCNIP1 KCNJ16 KCNJ4 KCNU1 KRT6C KRT7 KRT81 KRT86 LAMA2 LAMC2 LGR5 LRRC15 LRRC4C LUM MAGEL2 MCCD1 MEGF10 MEOX1 MEP1A MEP1B MFAP4 MFSD2A MMP28 MOXD1 MSI1 MSX2 MT3 MUC6 MUCL3 NALCN NAT2 NCAM2 NDNF NEBL NOL4 NPY5R NRG1 NTRK2 NUDT10 OGN OMD PADI1 PCDH7 PDGFRA PDPN PDZK1IP1 PDZRN3 PDZRN4 PEBP4 PEG10 PF4V1 PGC PGR PLCXD3 PLPP4 PLXNA4 PNCK PNMA6A PODN POSTN PRAME PRAMEF10 PRAMEF4 PRELP PRKG2 PRSS8 PTGFR PTPRD PYGO1 QRFPR RBP2 RELN RETREG1 RFX6 RGS7BP RHBG RNF150 RNF182 RORB ROS1 RPS6KA6 RSPO3 SAA1 SAA2 SACK1B SCN7A SDS SEC14L3 SEMA3C SFRP1 SFRP2 SFTA2 SGCD SHISA3 SLC10A1 SLC1A1 SLC22A1 SLC24A3 SLC34A2 SLC6A11 SLIT2 SLPI SOAT2 SORCS3 SPACA7 SPOCK3 SRARP ST6GAL2 ST8SIA6 STMN2 STRA8 SULF1 SVEP1 SYNDIG1 SYT3 SYT9 TACSTD2 TAT TCF24 THBS2 THRSP TMEM132E TRIM71 TRIM9 TSLP TTC36 UGT2B17 WNT2

Column: MOL2-14-896-s006.xlsx-Table_S5-Unnamed_1
Genes (98): AACS AADAT AASS ABCA1 ABCA4 ABCD1 ACACA ACAT2 ACLY ACSS1 ADSL AGL AHCY AKR1A1 AKR1C1 ALAD ALAS2 ALDH1A1 ALDH1L1 ALDOA AMD1 ANXA1 ARG1 B3GALT1 BCAT2 BST1 CAD CBS CDO1 CHIA CKMT1A CRLS1 CTH CYP11A1 CYP11B2 CYP17A1 CYP1A1 CYP1A2 CYP2C9 CYP39A1 DBH DDC DOLK ELOVL6 FDFT1 GADL1 GALM GALNT5 GAMT GAPDH GBE1 GCH1 GFPT1 GGCX GGT7 GLS2 GLUD1 GLYCTK GOT1 GPD1L HAL HK3 HPRT1 HYAL2 IDO1 KL LIAS MDH1 MGAM MPI MT-ND1 MTHFR MTR NADSYN1 NEU1 NFS1 NUDT9 OTC OXSM PAH PANK4 PAPSS1 PIGA PIK3C3 PLA2G10 PLPP1 PNPO POMT1 PTGS1 QPRT RFK SDS SHMT1 SIRT1 SPTLC1 TAT UGDH XYLT2

Column: MOL2-14-896-s006.xlsx-Table_S5-Unnamed_2
Genes (95): ABCD2 ACACB ACAT1 ACMSD ACO1 ACSS2 ADH1A ADPRM ADSS2 AGPS AKR1B1 AKR1C2 ALAS1 ALDH1A2 ALDH2 ALDH7A1 ALDOB ALPL AMD1 AMT ARG2 ASS1 AZIN1 B3GNT5 BCAT1 CALM1 CARM1 CBS CD38 CDO1 CHIT1 CKMT1B CMPK1 COQ2 CTH CYP11A1 CYP11B1 CYP17A1 CYP2C9 CYP2D6 CYP51A1 DDC DHODH DPAGT1 FLAD1 GAD1 GALK1 GALNTL6 GATM GCK GGT6 GLUD2 GNPNAT1 GOT1 GOT2 GPD1 GUSB HK1 HLCS HSD17B12 HYAL1 IMPDH1 LIPT2 LRAT MDH2 MGAM2 MKNK1 MT-ND2 MTM1 MTR NAPRT NAT2 NEU3 NMNAT1 NTPCR PANK1 PAPSS2 PDXK PGS1 PIGH PLA2G2D PMM2 POMT2 PTGS2 QDPR SDSL SHMT2 SIRT2 SPTLC2 SQLE TDO2 UGT2A1 UROC1 VKORC1 XYLT1
